Source: Rummagene, which extracts columns of genes from supplementary tables. Genes are given as human symbols even where the study used another organism, and not in the table's order.

Genes (25): UBA1, CA2, PDHA1, APOB, CARHSP1, THY1, ISLR2, NDRG1, G6PC1, S100A12, MYOC, IGFBP7, SCARA5, GC, ALDOA, SLC4A1, CA1, MATN3, FN1, GNA14, PHGDH, ACE2, HSD11B1, LPA, RET
Column: 42003_2022_3514_MOESM9_ESM.xlsx-Pathogenesis-feature1
Caption: proteins and clinical indexes between the AMS4k and AMS1k groups (Fig. 5, Supplementary Data **6**)  Supplementary Data 6

Genes (16): CA6, ISLR2, FCN2, KITLG, AGT, SCGB3A1, MATN3, TRAF2, THY1, PLAU, IL18R1, GNA14, CST6, WFIKKN1, GC, MYOC
Column: 42003_2022_3514_MOESM9_ESM.xlsx-Diagnosis-feature1
Caption: proteins and clinical indexes between the AMS4k and AMS1k groups (Fig. 5, Supplementary Data **6**)  Supplementary Data 6

Genes (12): TXLNA, IFNL1, PPP1R9B, CTSF, GCG, PRCP, CLSPN, CXCL8, BMP6, NMNAT1, CLMP, TNFRSF14
Column: 42003_2022_3514_MOESM5_ESM.xlsx-PEA-measured_proteins-Gene_symbols
Caption: At the discovery stage, we measured **2**  Supplementary Data 2

Genes (11): EIF4B, LDLR, MATN2, VEGFA, CA1, NRP2, LRIG1, SLAMF8, DSG4, ANGPT1, GLB1
Column: 42003_2022_3514_MOESM5_ESM.xlsx-PEA-measured_proteins-Unnamed_4
Caption: At the discovery stage, we measured **2**  Supplementary Data 2

Genes (12): NPTXR, CPE, HTRA2, SLITRK2, ITGB2, ICAM1, LRP1, ADM, MAPT, PSIP1, CD8A, CRADD
Column: 42003_2022_3514_MOESM5_ESM.xlsx-PEA-measured_proteins-Unnamed_5
Caption: At the discovery stage, we measured **2**  Supplementary Data 2

Genes (12): IL17RA, MFGE8, CRIPTO, AHCY, CCL7, CD40LG, KLK13, CADM3, CHL1, ZBTB16, CLEC1A, TACC3
Column: 42003_2022_3514_MOESM5_ESM.xlsx-PEA-measured_proteins-Unnamed_6
Caption: At the discovery stage, we measured **2**  Supplementary Data 2

Genes (11): SLAMF7, THOP1, CEACAM1, ECE1, GDNF, IRAK4, LRRN1, TNFRSF1B, PXN, NUDT5, TGFBI
Column: 42003_2022_3514_MOESM5_ESM.xlsx-PEA-measured_proteins-Unnamed_7
Caption: At the discovery stage, we measured **2**  Supplementary Data 2

Genes (12): SMAD1, TPSAB1, PGF, CTSO, CDCP1, UNC5C, ENG, ACAN, CETN2, SORCS2, MSLN, MMP9
Column: 42003_2022_3514_MOESM5_ESM.xlsx-PEA-measured_proteins-Unnamed_8
Caption: At the discovery stage, we measured **2**  Supplementary Data 2

Genes (12): PLTP, ADAMTS13, CDH15, EPHB4, FCRL1, HCLS1, VWC2, ITGB1, CD244, TNFSF13, TAFA5, ALDH3A1
Column: 42003_2022_3514_MOESM5_ESM.xlsx-PEA-measured_proteins-Unnamed_9
Caption: At the discovery stage, we measured **2**  Supplementary Data 2

Genes (12): IL7, CSNK1D, BGN, SMOC1, BOC, IL2RA, SIGLEC9, CNTNAP2, EGF, CD164, SERPINA7, DKK3
Column: 42003_2022_3514_MOESM5_ESM.xlsx-PEA-measured_proteins-Unnamed_10
Caption: At the discovery stage, we measured **2**  Supplementary Data 2

Genes (11): TNFRSF6B, SPINT2, TOP2B, CD300C, IGFBP3, CLEC4G, DDC, AMIGO2, IL4R, TNFRSF11B, FOLR2
Column: 42003_2022_3514_MOESM5_ESM.xlsx-PEA-measured_proteins-Unnamed_11
Caption: At the discovery stage, we measured **2**  Supplementary Data 2

Genes (12): SRC, IRF9, KLB, TGFB1, AMN, ALCAM, ACP6, CR2, PFKM, EZR, APP, SDC1
Column: 42003_2022_3514_MOESM5_ESM.xlsx-PEA-measured_proteins-Unnamed_12
Caption: At the discovery stage, we measured **2**  Supplementary Data 2

Genes (12): PLAU, CDH17, EDAR, TFF3, COL4A1, TFF2, SERPINA5, TGFBR2, PGF, HAVCR2, IL1RN, SMOC2
Column: 42003_2022_3514_MOESM5_ESM.xlsx-PEA-measured_proteins-Unnamed_13
Caption: At the discovery stage, we measured **2**  Supplementary Data 2

Genes (9): IL6, FCGR3B, S100P, MVK, GH2, SELP, GPNMB, DSC2, NBL1
Column: 42003_2022_3514_MOESM5_ESM.xlsx-PEA-measured_proteins-Unnamed_14
Caption: At the discovery stage, we measured **2**  Supplementary Data 2

Genes (12): TMSB10, EFNA4, TNFRSF10A, ADGRG1, CSTB, BST2, DGKZ, ARSB, IL17C, ANGPT2, IGFBP6, CD48
Column: 42003_2022_3514_MOESM5_ESM.xlsx-PEA-measured_proteins-Unnamed_15
Caption: At the discovery stage, we measured **2**  Supplementary Data 2

Genes (11): SCAMP3, CCL2, SCARB2, CLEC4C, CDH1, TIGAR, ANGPTL4, CD2AP, RGS8, STK4, PTPN1
Column: 42003_2022_3514_MOESM5_ESM.xlsx-PEA-measured_proteins-Unnamed_16
Caption: At the discovery stage, we measured **2**  Supplementary Data 2

Genes (12): IDUA, ANGPTL7, ENAH, IRAK1, NCAN, LY9, INHBC, CBL, IL17A, CCL5, SRP14, CD163
Column: 42003_2022_3514_MOESM5_ESM.xlsx-PEA-measured_proteins-Unnamed_17
Caption: At the discovery stage, we measured **2**  Supplementary Data 2

Genes (12): CLEC5A, EPO, PRTG, CXCL11, IFNGR1, SPINK1, ATP6V1F, CLEC4A, TNFRSF11A, SIGLEC10, LGALS3, CCL14
Column: 42003_2022_3514_MOESM5_ESM.xlsx-PEA-measured_proteins-Unnamed_18
Caption: At the discovery stage, we measured **2**  Supplementary Data 2

Genes (12): PDGFC, ITGAV, RBKS, OMG, CLEC11A, PRDX1, GRN, TINAGL1, GNLY, AXIN1, ROBO2, F2R
Column: 42003_2022_3514_MOESM5_ESM.xlsx-PEA-measured_proteins-Unnamed_19
Caption: At the discovery stage, we measured **2**  Supplementary Data 2

Genes (10): NOTCH1, FKBP7, PDGFRB, PRDX3, TNFSF10, GLRX, CRTAM, CFC1, AGR2, TNFRSF10B
Column: 42003_2022_3514_MOESM5_ESM.xlsx-PEA-measured_proteins-Unnamed_20
Caption: At the discovery stage, we measured **2**  Supplementary Data 2

Genes (12): SKAP1, ENO2, BLMH, PRSS27, RGMA, IL20RA, PAM, PRKAB1, FGF2, KLK11, COCH, ANXA10
Column: 42003_2022_3514_MOESM5_ESM.xlsx-PEA-measured_proteins-Unnamed_21
Caption: At the discovery stage, we measured **2**  Supplementary Data 2

Genes (12): DPP6, PRDX5, TEK, GSTP1, CXCL9, PLXNB3, HSPG2, GPC1, PROC, FCRL5, NADK, MRC2
Column: 42003_2022_3514_MOESM5_ESM.xlsx-PEA-measured_proteins-Unnamed_22
Caption: At the discovery stage, we measured **2**  Supplementary Data 2

Genes (12): TFPI2, LTBR, IQGAP2, CST3, CPA2, GHRL, DPP10, PILRA, AIFM1, CST5, KIR2DL3, TF
Column: 42003_2022_3514_MOESM5_ESM.xlsx-PEA-measured_proteins-Unnamed_23
Caption: At the discovery stage, we measured **2**  Supplementary Data 2

Genes (12): IL2RB, SERPINB8, B4GALT1, BAMBI, TRIM5, IL36R, LYAR, NOTCH3, KLK8, RPS6KB1, NCAM1, CD38
Column: 42003_2022_3514_MOESM5_ESM.xlsx-PEA-measured_proteins-Unnamed_24
Caption: At the discovery stage, we measured **2**  Supplementary Data 2

Genes (12): DCTN1, CAPG, CD300LG, SERPINB6, EREG, TIMP4, KDR, SLITRK6, SMPD1, IL1A, PCOLCE, PDGFB
Column: 42003_2022_3514_MOESM5_ESM.xlsx-PEA-measured_proteins-Unnamed_25
Caption: At the discovery stage, we measured **2**  Supplementary Data 2

Genes (12): ITGA6, LYPD3, LILRB1, MSR1, BID, OSM, GALNT2, CD302, IL27, CDHR5, CNTN1, PARK7
Column: 42003_2022_3514_MOESM5_ESM.xlsx-PEA-measured_proteins-Unnamed_26
Caption: At the discovery stage, we measured **2**  Supplementary Data 2

Genes (12): PODXL, LRPAP1, IL2, CDSN, CCDC80, IL17D, MET, GFRA2, IMPA1, NUCB2, CDH5, BLVRB
Column: 42003_2022_3514_MOESM5_ESM.xlsx-PEA-measured_proteins-Unnamed_27
Caption: At the discovery stage, we measured **2**  Supplementary Data 2

Genes (11): PLA2G4A, FRZB, NOS3, SIGLEC6, S100A4, DIABLO, CXCL1, LTBP2, GALNT3, TREML2, CRIP2
Column: 42003_2022_3514_MOESM5_ESM.xlsx-PEA-measured_proteins-Unnamed_28
Caption: At the discovery stage, we measured **2**  Supplementary Data 2

Genes (12): CD74, IL7R, EPHB6, FABP4, TSLP, OLR1, SCGB1A1, CA13, TNNI3, BCL2L11, IGF1R, FXYD5
Column: 42003_2022_3514_MOESM5_ESM.xlsx-PEA-measured_proteins-Unnamed_29
Caption: At the discovery stage, we measured **2**  Supplementary Data 2

Genes (12): CES2, VCAM1, TRAF2, RGMB, LGALS9, TFPI, MOG, SEMA3F, ERBB2, CCL4, CCL21, CTF1
Column: 42003_2022_3514_MOESM5_ESM.xlsx-PEA-measured_proteins-Unnamed_30
Caption: At the discovery stage, we measured **2**  Supplementary Data 2

Genes (12): INPPL1, PTPRF, SERPINE1, SELL, TRIM21, CD6, GKN1, CBLIF, SIGLEC1, KLK10, ERBB3, FHIT
Column: 42003_2022_3514_MOESM5_ESM.xlsx-PEA-measured_proteins-Unnamed_31
Caption: At the discovery stage, we measured **2**  Supplementary Data 2

Genes (10): F11, PILRB, SIRT5, LILRB4, CLSTN1, DCBLD2, BCAM, KITLG, CCL24, CNTN5
Column: 42003_2022_3514_MOESM5_ESM.xlsx-PEA-measured_proteins-Unnamed_32
Caption: At the discovery stage, we measured **2**  Supplementary Data 2

Genes (11): PRDX6, NTF4, SPARC, TFRC, COMP, HSP90B1, ST3GAL1, SIRPB1, ADAM22, IL18, ANGPTL1
Column: 42003_2022_3514_MOESM5_ESM.xlsx-PEA-measured_proteins-Unnamed_33
Caption: At the discovery stage, we measured **2**  Supplementary Data 2

Genes (12): KRT19, METAP1D, GZMH, APLP1, CA4, TNFRSF10C, FES, IGF2R, SLAMF1, CLEC1B, FGF21, LEPR
Column: 42003_2022_3514_MOESM5_ESM.xlsx-PEA-measured_proteins-Unnamed_34
Caption: At the discovery stage, we measured **2**  Supplementary Data 2

Genes (11): P4HB, KIR3DL1, NFATC1, CD33, ADGRG2, ADAM23, PIGR, ITM2A, TGFA, PTPRS, GDF15
Column: 42003_2022_3514_MOESM5_ESM.xlsx-PEA-measured_proteins-Unnamed_35
Caption: At the discovery stage, we measured **2**  Supplementary Data 2

Genes (12): FURIN, FUCA1, ADAM15, CA14, AGER, TYMP, MBL2, HNMT, MATN3, CCL13, SELE, CRX
Column: 42003_2022_3514_MOESM5_ESM.xlsx-PEA-measured_proteins-Unnamed_36
Caption: At the discovery stage, we measured **2**  Supplementary Data 2

Genes (11): GRAP2, SOD2, CCN1, TIMP1, RCOR1, NDRG1, AZU1, CCL11, ESAM, TACSTD2, RSPO1
Column: 42003_2022_3514_MOESM5_ESM.xlsx-PEA-measured_proteins-Unnamed_37
Caption: At the discovery stage, we measured **2**  Supplementary Data 2

Genes (12): TNFSF14, ENPP2, ANGPTL3, MILR1, LILRA5, LTA4H, HAGH, DLK1, CTRC, CEACAM3, KLK14, WASF1
Column: 42003_2022_3514_MOESM5_ESM.xlsx-PEA-measured_proteins-Unnamed_38
Caption: At the discovery stage, we measured **2**  Supplementary Data 2

Genes (11): LXN, FGF23, FADD, EGLN1, REG3A, BST1, GBP2, TDRKH, SPON1, EDIL3, ALDH1A1
Column: 42003_2022_3514_MOESM5_ESM.xlsx-PEA-measured_proteins-Unnamed_39
Caption: At the discovery stage, we measured **2**  Supplementary Data 2

Genes (12): SPON2, ARHGEF12, METAP2, SOD1, LGALS8, IL10RA, FOXO1, CST6, MPO, NFATC3, FGFR2, CD79B
Column: 42003_2022_3514_MOESM5_ESM.xlsx-PEA-measured_proteins-Unnamed_40
Caption: At the discovery stage, we measured **2**  Supplementary Data 2

Genes (12): NXPH1, CXCL16, LY75, NECTIN4, BCAN, CA12, MYOC, CD46, PREB, FGF5, GH1, ANXA4
Column: 42003_2022_3514_MOESM5_ESM.xlsx-PEA-measured_proteins-Unnamed_41
Caption: At the discovery stage, we measured **2**  Supplementary Data 2

Genes (12): FST, NAA10, EIF5A, GSAP, IL6R, FASLG, ITGAM, ANXA11, PLIN1, LAYN, SNAP29, MMP1
Column: 42003_2022_3514_MOESM5_ESM.xlsx-PEA-measured_proteins-Unnamed_42
Caption: At the discovery stage, we measured **2**  Supplementary Data 2

Genes (12): EIF4G1, LIFR, WFIKKN2, IL15, SIGLEC7, TNC, SEMA4C, GLO1, MME, RETN, PRKRA, EPHA2
Column: 42003_2022_3514_MOESM5_ESM.xlsx-PEA-measured_proteins-Unnamed_43
Caption: At the discovery stage, we measured **2**  Supplementary Data 2

Genes (12): CD84, NID1, PPM1B, ITGB7, MSTN, FGF21, CD28, DSG3, CDON, ITGB5, IGFBP1, NINJ1
Column: 42003_2022_3514_MOESM5_ESM.xlsx-PEA-measured_proteins-Unnamed_44
Caption: At the discovery stage, we measured **2**  Supplementary Data 2

Genes (12): CPXM1, YES1, CCL19, THY1, QDPR, CFHR5, SFRP1, CHIT1, LGALS1, PAPPA, CD177, PTH1R
Column: 42003_2022_3514_MOESM5_ESM.xlsx-PEA-measured_proteins-Unnamed_45
Caption: At the discovery stage, we measured **2**  Supplementary Data 2

Genes (12): SERPINA12, WFIKKN1, SNAP23, CDNF, IFI30, SEZ6L, ACP5, BIRC2, IL15RA, SPARCL1, ENTPD2, NID2
Column: 42003_2022_3514_MOESM5_ESM.xlsx-PEA-measured_proteins-Unnamed_46
Caption: At the discovery stage, we measured **2**  Supplementary Data 2

Genes (12): HSD11B1, PDP1, REN, FCAR, LYPD1, GP6, PLXNB2, IL10RB, DAG1, APEX1, GPNMB, TMPRSS5
Column: 42003_2022_3514_MOESM5_ESM.xlsx-PEA-measured_proteins-Unnamed_47
Caption: At the discovery stage, we measured **2**  Supplementary Data 2

Genes (12): CDH3, NCLN, ADGRE5, VASH1, ENTPD5, CA9, PRTFDC1, SFTPD, NF2, IL22RA1, MEGF9, DECR1
Column: 42003_2022_3514_MOESM5_ESM.xlsx-PEA-measured_proteins-Unnamed_48
Caption: At the discovery stage, we measured **2**  Supplementary Data 2

Genes (12): IL18R1, BOC, PLXNA4, MERTK, PI3, CLSTN2, ANG, PLA2G10, MIA, GFRA1, LAT2, PTPN6
Column: 42003_2022_3514_MOESM5_ESM.xlsx-PEA-measured_proteins-Unnamed_49
Caption: At the discovery stage, we measured **2**  Supplementary Data 2

Genes (11): COMT, SH2B3, HAVCR1, IKZF2, CSF2RA, ST6GAL1, EPCAM, CTSV, CD109, CD274, TP53
Column: 42003_2022_3514_MOESM5_ESM.xlsx-PEA-measured_proteins-Unnamed_50
Caption: At the discovery stage, we measured **2**  Supplementary Data 2

Genes (11): VSIG4, NGF, THBS2, IRAG2, DPP4, ANPEP, UBE2F, CD27, STX8, CLUL1, FCRL3
Column: 42003_2022_3514_MOESM5_ESM.xlsx-PEA-measured_proteins-Unnamed_51
Caption: At the discovery stage, we measured **2**  Supplementary Data 2

Genes (12): HDGF, AXL, THBD, CXCL5, ERBIN, XPNPEP2, ARHGAP1, CKAP4, REG1A, SCARA5, DPEP2, CRIM1
Column: 42003_2022_3514_MOESM5_ESM.xlsx-PEA-measured_proteins-Unnamed_52
Caption: At the discovery stage, we measured **2**  Supplementary Data 2

Genes (12): CD200, ERBB4, VSIG2, TCL1B, IL1R1, CGA, TNFSF11, TBCB, JUN, RASA1, CHRDL2, QPCT
Column: 42003_2022_3514_MOESM5_ESM.xlsx-PEA-measured_proteins-Unnamed_53
Caption: At the discovery stage, we measured **2**  Supplementary Data 2

Genes (11): MMP2, FCN2, AMBP, CTSH, NTRK2, MAEA, CLEC14A, FGF21, HGF, NPM1, HEXIM1
Column: 42003_2022_3514_MOESM5_ESM.xlsx-PEA-measured_proteins-Unnamed_54
Caption: At the discovery stage, we measured **2**  Supplementary Data 2

Genes (12): PRELP, SEZ6L2, NOMO1, IL12B, ADAM8, ASGR1, FETUB, GALNT10, GZMA, CA6, CLEC4D, FAS
Column: 42003_2022_3514_MOESM5_ESM.xlsx-PEA-measured_proteins-Unnamed_55
Caption: At the discovery stage, we measured **2**  Supplementary Data 2

Genes (12): NT5E, EPHA10, MB, MIF, HMOX1, CSF3, PRKCQ, IL24, BTC, CES1, NQO2, JUN
Column: 42003_2022_3514_MOESM5_ESM.xlsx-PEA-measured_proteins-Unnamed_56
Caption: At the discovery stage, we measured **2**  Supplementary Data 2

Genes (12): CERT1, SOST, CRELD2, TNFSF13B, PON2, DRAXIN, CRTAC1, ATG4A, XCL1, IL13, CDKN1A, MGMT
Column: 42003_2022_3514_MOESM5_ESM.xlsx-PEA-measured_proteins-Unnamed_57
Caption: At the discovery stage, we measured **2**  Supplementary Data 2

Genes (12): MAGED1, PSG1, ITGA5, SCARF2, PRTN3, ARTN, TREM1, FAM3C, DLL1, IL16, SULT2A1, TCN2
Column: 42003_2022_3514_MOESM5_ESM.xlsx-PEA-measured_proteins-Unnamed_58
Caption: At the discovery stage, we measured **2**  Supplementary Data 2

Genes (12): PCSK9, PEAR1, DDAH1, SORT1, MDK, TXNDC5, PSME1, NPPC, PRSS2, MMP10, GFRA3, CXADR
Column: 42003_2022_3514_MOESM5_ESM.xlsx-PEA-measured_proteins-Unnamed_59
Caption: At the discovery stage, we measured **2**  Supplementary Data 2

Genes (11): CEACAM8, ABL1, PLAUR, KIRREL2, BANK1, PPP1R2, IL10, PVR, ICAM3, PROK1, MESD
Column: 42003_2022_3514_MOESM5_ESM.xlsx-PEA-measured_proteins-Unnamed_60
Caption: At the discovery stage, we measured **2**  Supplementary Data 2

Genes (12): DPP7, TNFRSF12A, SRPK2, FGFBP1, PAEP, PTX3, CD99L2, TNF, SPP1, PLXDC1, CAMKK1, SAA4
Column: 42003_2022_3514_MOESM5_ESM.xlsx-PEA-measured_proteins-Unnamed_61
Caption: At the discovery stage, we measured **2**  Supplementary Data 2

Genes (12): SCARF1, CCL23, PODXL2, CTSD, SELPLG, KLRD1, TLR3, LRP11, CCL27, NBN, ACVRL1, CNDP1
Column: 42003_2022_3514_MOESM5_ESM.xlsx-PEA-measured_proteins-Unnamed_62
Caption: At the discovery stage, we measured **2**  Supplementary Data 2

Genes (12): FLRT2, MAX, CCL17, BACH1, LYN, LGMN, CD5, PGLYRP1, ADGRE2, MAD1L1, VAMP5, FCGR2A
Column: 42003_2022_3514_MOESM5_ESM.xlsx-PEA-measured_proteins-Unnamed_63
Caption: At the discovery stage, we measured **2**  Supplementary Data 2

Genes (11): SEMA7A, CPM, NRP1, LGALS7, ENPP7, RET, ENTPD6, CPA1, PIK3AP1, CCL3, AKT1S1
Column: 42003_2022_3514_MOESM5_ESM.xlsx-PEA-measured_proteins-Unnamed_64
Caption: At the discovery stage, we measured **2**  Supplementary Data 2

Genes (12): MMP7, EFEMP1, SSC4D, FLT3LG, CLEC10A, VIM, SPRY2, OPTC, F11R, COLEC12, MAP4K5, PTS
Column: 42003_2022_3514_MOESM5_ESM.xlsx-PEA-measured_proteins-Unnamed_65
Caption: At the discovery stage, we measured **2**  Supplementary Data 2

Genes (12): GPC5, LGALS4, FCGR2B, BCR, ITGB1BP1, CXCL6, TNFRSF19, GUSB, IL32, TIMD4, STC1, MCFD2
Column: 42003_2022_3514_MOESM5_ESM.xlsx-PEA-measured_proteins-Unnamed_66
Caption: At the discovery stage, we measured **2**  Supplementary Data 2

Genes (12): ARNT, NUB1, FUT3, CXCL10, FAP, ITGB1BP2, KLK12, CRNN, BMP4, REG4, IL1R2, FUT8
Column: 42003_2022_3514_MOESM5_ESM.xlsx-PEA-measured_proteins-Unnamed_67
Caption: At the discovery stage, we measured **2**  Supplementary Data 2

Genes (12): DCN, SIRPA, DKKL1, TIE1, SUMF2, TPPP3, FCRL2, STIP1, RARRES1, FAM3B, TCL1A, EIF4EBP1
Column: 42003_2022_3514_MOESM5_ESM.xlsx-PEA-measured_proteins-Unnamed_68
Caption: At the discovery stage, we measured **2**  Supplementary Data 2

Genes (12): CANT1, THBS4, CD160, RASSF2, SH2D1A, IL20, B4GAT1, DKK1, MDGA1, KAZALD1, PFDN2, CCL15
Column: 42003_2022_3514_MOESM5_ESM.xlsx-PEA-measured_proteins-Unnamed_69
Caption: At the discovery stage, we measured **2**  Supplementary Data 2

Genes (12): ICA1, CALCA, CASP3, CD1C, LPL, F7, PCDH17, SIRT2, CD69, TNFRSF4, IL5RA, CARHSP1
Column: 42003_2022_3514_MOESM5_ESM.xlsx-PEA-measured_proteins-Unnamed_70
Caption: At the discovery stage, we measured **2**  Supplementary Data 2

Genes (12): GP1BA, PLAU, PRSS8, CRH, MICA, PDGFRA, CRHBP, GAL, VSTM1, CCL28, DFFA, APBB1IP
Column: 42003_2022_3514_MOESM5_ESM.xlsx-PEA-measured_proteins-Unnamed_71
Caption: At the discovery stage, we measured **2**  Supplementary Data 2

Genes (12): DCBLD2, CCN4, HS6ST1, METAP1, LYVE1, CDH2, DEFB4A, AGRP, CPB1, MSMB, DNER, CTSC
Column: 42003_2022_3514_MOESM5_ESM.xlsx-PEA-measured_proteins-Unnamed_72
Caption: At the discovery stage, we measured **2**  Supplementary Data 2

Genes (12): TYRO3, PDCD1, CDH6, CXCL17, FCRL6, CHI3L1, ABHD14B, HBEGF, SPINT1, CA3, TNFRSF10A, S100A12
Column: 42003_2022_3514_MOESM5_ESM.xlsx-PEA-measured_proteins-Unnamed_73
Caption: At the discovery stage, we measured **2**  Supplementary Data 2

Genes (12): NCR1, CD40, DDR1, AARSD1, STX16, FSTL3, CRKL, PPY, PTN, TGFBR3, IL33R, GDF2
Column: 42003_2022_3514_MOESM5_ESM.xlsx-PEA-measured_proteins-Unnamed_74
Caption: At the discovery stage, we measured **2**  Supplementary Data 2

Genes (12): PHOSPHO1, CXCL12, DEFA1, IL33, IGFBPL1, PLAT, SERPINA9, IL13RA1, FABP2, JAM2, S100A11, IGSF3
Column: 42003_2022_3514_MOESM5_ESM.xlsx-PEA-measured_proteins-Unnamed_75
Caption: At the discovery stage, we measured **2**  Supplementary Data 2

Genes (11): IFNG, AREG, CD59, CD58, ATP6AP2, HS3ST3B1, DUSP3, THPO, RTN4R, CTSS, SCGB3A2
Column: 42003_2022_3514_MOESM5_ESM.xlsx-PEA-measured_proteins-Unnamed_76
Caption: At the discovery stage, we measured **2**  Supplementary Data 2

Genes (12): VCAN, EGFR, NCF2, IFNLR1, CRISP2, SCGB3A1, ESM1, ASAH2, APOM, MARCO, FGF19, TNFRSF13C
Column: 42003_2022_3514_MOESM5_ESM.xlsx-PEA-measured_proteins-Unnamed_77
Caption: At the discovery stage, we measured **2**  Supplementary Data 2

Genes (12): NEFL, IL4, CD207, DAPP1, CCN3, FGR, FBP1, IGFBP7, NAAA, FABP6, WNT9A, OSMR
Column: 42003_2022_3514_MOESM5_ESM.xlsx-PEA-measured_proteins-Unnamed_78
Caption: At the discovery stage, we measured **2**  Supplementary Data 2

Genes (12): NPPB, ULBP2, ICOSLG, LIF, NFKBIE, CD93, PADI2, TSHB, HMOX2, PSMA1, CNTN4, LILRB2
Column: 42003_2022_3514_MOESM5_ESM.xlsx-PEA-measured_proteins-Unnamed_79
Caption: At the discovery stage, we measured **2**  Supplementary Data 2

Genes (12): CA2, SIT1, HPGDS, RNF31, UMOD, MMP12, PAK4, NRTN, PLXNB1, WFDC2, BAG6, IL18BP
Column: 42003_2022_3514_MOESM5_ESM.xlsx-PEA-measured_proteins-Unnamed_80
Caption: At the discovery stage, we measured **2**  Supplementary Data 2

Genes (12): CCL18, COL1A1, NECTIN2, DPEP1, STXBP3, ACE2, CCL8, XG, CXCL13, TNFRSF21, MASP1, STX6
Column: 42003_2022_3514_MOESM5_ESM.xlsx-PEA-measured_proteins-Unnamed_81
Caption: At the discovery stage, we measured **2**  Supplementary Data 2

Genes (12): PON3, LAMP3, CD300LF, SNCG, PDCD1LG2, CASP8, ARSA, SMAD5, COL18A1, FKBP1B, DNAJB1, ARG1
Column: 42003_2022_3514_MOESM5_ESM.xlsx-PEA-measured_proteins-Unnamed_82
Caption: At the discovery stage, we measured **2**  Supplementary Data 2

Genes (12): CTSZ, CLEC7A, CCL25, DCTN2, SPOCK1, ADAMTS15, IL3RA, USP8, PPIB, CNTN2, LCN2, CTSL
Column: 42003_2022_3514_MOESM5_ESM.xlsx-PEA-measured_proteins-Unnamed_83
Caption: At the discovery stage, we measured **2**  Supplementary Data 2

Genes (11): WAS, MMP3, AOC1, CX3CL1, KIT, CLEC6A, OSCAR, AGR3, SPINK5, FKBP4, CD70
Column: 42003_2022_3514_MOESM5_ESM.xlsx-PEA-measured_proteins-Unnamed_84
Caption: At the discovery stage, we measured **2**  Supplementary Data 2

Genes (12): TNFRSF13B, VEGFD, C1QTNF1, OMD, DKK4, RIGI, RARRES2, PTPRJ, KIFBP, TNFRSF9, RSPO3, SDC4
Column: 42003_2022_3514_MOESM5_ESM.xlsx-PEA-measured_proteins-Unnamed_85
Caption: At the discovery stage, we measured **2**  Supplementary Data 2

Genes (12): AOC3, PPP3R1, ICAM2, PAG1, EDA2R, PEBP1, IL12RB1, FOLR3, RRM2B, NTF3, FLI1, TGM2
Column: 42003_2022_3514_MOESM5_ESM.xlsx-PEA-measured_proteins-Unnamed_86
Caption: At the discovery stage, we measured **2**  Supplementary Data 2

Genes (12): CEACAM5, KYAT1, PAMR1, LEP, PTK7, ZBTB16, GAS6, ILKAP, TNFSF12, KLK6, LAT, TANK
Column: 42003_2022_3514_MOESM5_ESM.xlsx-PEA-measured_proteins-Unnamed_87
Caption: At the discovery stage, we measured **2**  Supplementary Data 2

Genes (11): FLT4, CA5A, PVALB, ISLR2, CCL20, PDGFA, NTRK3, WASF3, ROBO1, DAB2, ITGA11
Column: 42003_2022_3514_MOESM5_ESM.xlsx-PEA-measured_proteins-Unnamed_88
Caption: At the discovery stage, we measured **2**  Supplementary Data 2

Genes (12): MUC16, FCER2, TNFRSF1A, NPDC1, ING1, KPNA1, PLA2G7, LAIR2, EGFL7, HSPB1, SULT1A1, ZBTB17
Column: 42003_2022_3514_MOESM5_ESM.xlsx-PEA-measured_proteins-Unnamed_89
Caption: At the discovery stage, we measured **2**  Supplementary Data 2

Genes (12): STAMBP, LAG3, FABP9, LAMA4, IGFBP2, TNXB, CD4, MAP2K6, PMVK, METRNL, MANF, WIF1
Column: 42003_2022_3514_MOESM5_ESM.xlsx-PEA-measured_proteins-Unnamed_90
Caption: At the discovery stage, we measured **2**  Supplementary Data 2

Genes (11): MFAP5, TNR, LAIR1, IKBKG, VWF, WWP2, TMPRSS15, MEP1B, ENTPD6, GZMB, IL5
Column: 42003_2022_3514_MOESM5_ESM.xlsx-PEA-measured_proteins-Unnamed_91
Caption: At the discovery stage, we measured **2**  Supplementary Data 2

Genes (12): CLSTN3, ROR1, FCRLB, CD83, FKBP5, PECAM1, ADA, VEGFD, LHB, VASN, CD200R1, RELT
Column: 42003_2022_3514_MOESM5_ESM.xlsx-PEA-measured_proteins-Unnamed_92
Caption: At the discovery stage, we measured **2**  Supplementary Data 2

Genes (11): MEPE, ITGB6, PARP1, LILRB5, ANXA1, FOSB, IL17RB, GGT5, LTA, NRCAM, TPP1
Column: 42003_2022_3514_MOESM5_ESM.xlsx-PEA-measured_proteins-Unnamed_93
Caption: At the discovery stage, we measured **2**  Supplementary Data 2

Genes (12): HAO1, BTN3A2, CD63, FOLR1, CALR, C2, CSF1, RNASE3, KYNU, CCL16, GCNT1, CD209
Column: 42003_2022_3514_MOESM5_ESM.xlsx-PEA-measured_proteins-Unnamed_94
Caption: At the discovery stage, we measured **2**  Supplementary Data 2

Genes (102): TCN2, TFF3, AGT, MMP3, SPOCK1, NDRG1, CLSTN1, ACTR2, TNR, MATN3, PCK1, PGM1, FLOT2, AKAP4, SPARC, TKT, THBD, MUC6, EHD3, ANGPTL4, FCN2, RET, APCS, STC1, S100A6, AKT1, GC, SELE, ACE2, AKAP3, ANG, SPHK1, REN, VSIG4, PDHA1, PROK1, CA1, PHGDH, PICALM, ITGAV, SLC4A1, MAP2K1, NRP2, CAPZB, HBB, CA2, CARHSP1, SCGB3A1, PFKM, GPNMB, MEGF9, G6PC1, WFIKKN1, LEPR, ALDOA, GNA13, DRAXIN, DDAH2, IGFBP2, CD14, ADAM15, SDHA, FOS, ASGR1, FN1, PLAU, GNA14, IGFBP7, POR, PHKA2, IL27, MYOC, RBKS, CST6, TRAF2, GDF15, ARF6, PLD1, SCARA5, SEMG2, PRKACB, KITLG, UBA1, SLC2A1, CFL1, INHBC, B2M, PLA2G7, CD99L2, CA6, LDHA, HLA-C, PAPPA, EBI3, S100A12, FGF23, THY1, GFRA2, IL18R1, ISLR2, CCL2, CD38
Column: 42003_2022_3514_MOESM5_ESM.xlsx-MRM-validated_proteins-Symbol
Caption: At the discovery stage, we measured **2**  Supplementary Data 2

Genes (61): FGF23, MYOC, INHBC, GDF15, KITLG, LEPR, TRAF2, EBI3, XPNPEP1, GPNMB, ZNF592, CAPZB, ACE2, FCN2, GNA14, ISLR2, AKAP4, UBA1, CLSTN1, ALDOA, PGM1, IL27, GFRA2, DDAH2, SPHK1, MEGF9, HBB, G6PC1, SEMG2, AKAP3, S100A6, EHD3, ASGR1, CD38, THY1, NDRG1, SDHA, PLD1, RBKS, GNA13, TKT, LDHA, CCL2, STC1, TFF3, MMP3, FOS, FN1, MATN3, AKT1, PROK1, NRP2, MUC6, ARF6, CYP21A2, PHGDH, RET, FLOT2, IGFBP2, CD14, VSIG4
Column: 42003_2022_3514_MOESM5_ESM.xlsx-peptide_fragments-Protein
Caption: At the discovery stage, we measured **2**  Supplementary Data 2

Genes (95): ACTR2, CD14, CCL2, ASGR1, MYOC, CST6, S100A12, TFF3, REN, CA1, PLAU, TCN2, PLA2G7, MAP2K7, B2M, HLA-C, THY1, SCARA5, SEMG2, INHBC, DRAXIN, RET, HBB, PHKA2, ALDOA, ANGPTL4, IGFBP2, GC, CA2, TKT, G6PC1, GPLD1, POR, NRP2, GFRA2, CARHSP1, DDAH2, SPOCK1, PAPPA, CFL1, VSIG4, AKAP4, ADAM15, TRAF2, PFKM, SDHA, CA6, LEPR, PROK1, AKAP3, GPNMB, IGFBP7, NDRG1, GNA13, APCS, SCGB3A1, PGM1, CD38, ANG, IL18R1, PHGDH, KITLG, IL27, MMP3, PDHA1, FGF23, ARF6, CD99L2, TNR, SELE, GNA14, GDF15, SPARC, ITGAV, MUC6, EHD3, STC1, UBA1, ISLR2, FLOT2, FN1, FCN2, CAPZB, WFIKKN1, EBI3, S100A6, CLSTN1, ACE2, LDHA, RBKS, MEGF9, AKT1, PCK1, THBD, MATN3
Column: 42003_2022_3514_MOESM5_ESM.xlsx-peptide_fragments-Gene_symbol
Caption: At the discovery stage, we measured **2**  Supplementary Data 2

Genes (47): THBD, FGF23, SPOCK1, PAPPA, CA6, ASGR1, KITLG, SPARC, GFRA2, SCGB3A1, CCL2, CD38, CA2, MEGF9, PFKM, CD99L2, GDF15, REN, CST6, RBKS, ADAM15, INHBC, PROK1, ANGPTL4, MYOC, S100A12, STC1, CLSTN1, MATN3, NRP2, MMP3, TCN2, SCARA5, IL18R1, CA1, DRAXIN, GPNMB, VSIG4, TFF3, LEPR, WFIKKN1, IL27, ANG, FCN2, SELE, RET, ISLR2
Column: 42003_2022_3514_MOESM6_ESM.xls-PEA_DEP-symbol
Caption: (DEPs), which included 40 upregulated and 7 downregulated proteins (Fig. 2a and Supplementary Data **3**)  Supplementary Data 3

Genes (23): THBD, KITLG, TFF3, INHBC, CA6, MMP3, MATN3, S100A12, MYOC, CD38, NRP2, ASGR1, SCGB3A1, RET, SELE, SPOCK1, MEGF9, IL18R1, GPNMB, CST6, CCL2, ANG, ADAM15
Column: 42003_2022_3514_MOESM6_ESM.xls-Pathogenesis-symbol; 42003_2022_3514_MOESM6_ESM.xls-Pathogenesis-PEA_DEPs
Caption: (DEPs), which included 40 upregulated and 7 downregulated proteins (Fig. 2a and Supplementary Data **3**)  Supplementary Data 3

Genes (29): THY1, ARF6, TCN2, FOS, THBD, PLAU, ADAM15, FN1, AKT1, PDHA1, ANGPTL4, ALDOA, KITLG, ACTR2, GC, CST6, PHGDH, MYOC, CD38, NDRG1, SCARA5, CD14, WFIKKN1, PGM1, EBI3, PAPPA, PLA2G7, CARHSP1, ISLR2
Column: 42003_2022_3514_MOESM6_ESM.xls-Protection-symbol; 42003_2022_3514_MOESM6_ESM.xls-Protection-symbol_1
Caption: (DEPs), which included 40 upregulated and 7 downregulated proteins (Fig. 2a and Supplementary Data **3**)  Supplementary Data 3

Genes (12): SCARA5, THBD, TCN2, CST6, ANGPTL4, WFIKKN1, MYOC, ISLR2, CD38, PAPPA, ADAM15, KITLG
Column: 42003_2022_3514_MOESM6_ESM.xls-Protection-PEA_DEPs
Caption: (DEPs), which included 40 upregulated and 7 downregulated proteins (Fig. 2a and Supplementary Data **3**)  Supplementary Data 3

Genes (23): FGF23, RET, IGFBP7, CA2, G6PC1, ACE2, AGT, FN1, SLC4A1, GDF15, FCN2, S100A12, PCK1, UBA1, GNA13, SPARC, RBKS, PDHA1, PLA2G7, VSIG4, PHGDH, IL27, GNA14
Column: 42003_2022_3514_MOESM6_ESM.xls-Prediction-symbol; 42003_2022_3514_MOESM6_ESM.xls-Prediction-symbol_1
Caption: (DEPs), which included 40 upregulated and 7 downregulated proteins (Fig. 2a and Supplementary Data **3**)  Supplementary Data 3

Genes (28): ISLR2, THY1, MYOC, PICALM, CA6, SCGB3A1, PLAU, EBI3, MATN3, NRP2, ARF6, FCN2, GNA14, CST6, INHBC, KITLG, PDHA1, CD38, FGF23, TCN2, GC, TRAF2, AGT, IL18R1, LEPR, WFIKKN1, RET, RBKS
Column: 42003_2022_3514_MOESM6_ESM.xls-Diagnosis-symbol; 42003_2022_3514_MOESM6_ESM.xls-Diagnosis-symbol_1
Caption: (DEPs), which included 40 upregulated and 7 downregulated proteins (Fig. 2a and Supplementary Data **3**)  Supplementary Data 3

Paper: PMC9170681
